Paper: PMC8591094
Gene lists read by software from the paper's tables and supplementary files (Rummagene). Names were converted to human gene symbols, whatever the organism studied; row order is not kept.

Column: Table2.XLSX-Sheet1-Unnamed_1
Caption: Click here for additional data file
Genes (95): AGR3, TANGO6, C1QA, BAG3, SNTA1, FSTL3, POLD1, ANOS1, FEN1, CELA2B, TRMO, SCNN1B, PTX3, CHURC1-FNTB, GLCE, PHAF1, TUBG2, TIMM23, DHX9, ILF2, ERBB2, DUSP19, CD44, TBC1D2, MUC4, HEATR3, COLEC10, CHP1, SCN5A, TTC27, RAP2A, UFL1, DAG1, FASLG, GALNT11, ECPAS, MSH6, DNAJC11, WIF1, YES1, OSBPL6, IGFBP3, MLC1, FGF5, HSD17B11, MRE11, C8orf74, PALM2AKAP2, LIG1, P2RY14, MID2, NUBP2, SCN1B, PTP4A3, HEATR1, PLK1, EGF, C1QC, ILF3, INHBA, FGFR2, CHPF2, NCDN, FNTA, ATOSA, FANCI, DNAAF5, FGF10, ADAM12, UNC45A, KIRREL2, ATP1A4, TRMT10B, AURKA, C1QB, CHRDL2, ITGB4, HNRNPM, KIF16B, RASL10B, PACSIN3, ANK3, NUP188, DUSP5, FNTB, IGFBP7, MAGI1, MACC1, ANLN, ATP12A, OSBPL3, MAPK3, HNRNPD, SCN2A, SLC7A11
